Paper: PMC4046924
Source: Rummagene, which extracts columns of genes from supplementary tables. Genes are given as human symbols even where the study used another organism, and not in the table's order.

Column: pgen.1004365.s019.xlsx-TF_all_D-Cluster
Caption: genes [20], [21], and four Sigma factors associated with transcription of chloroplast photosynthesis genes (**Table S5**)  Transcription factors present in ascending or descending behaviours in both C. gynandra and maize.(XLSX)  Click here for additional data file
Genes (7): ACKR2, CENPX, DIO2, DIO3, MAB21L3, UBA7, USE1
